Source: Rummagene, which extracts columns of genes from supplementary tables. Genes are given as human symbols even where the study used another organism, and not in the table's order.

Genes (71): RPUSD2, TEKT2, DAXX, RTN4, CREM, SRSF5, ZFP36L2, MAX, THRB, NR6A1, NHERF4, UBL7, IKZF1, CYB5R3, ATF7, ZBTB46, SRSF6, SNX4, MLX, BAG6, PTPN4, MAFK, TLK1, OLIG2, FSCB, ZNF394, PARP1, ITPKB, FAM131B, ADAM2, EDC4, FAM53C, CREB3L1, DPP10, SRSF7, EGFLAM, MAGEA11, ARHGEF1, ATF1, CD74, LATS2, DMTF1, SART3, SIAH1, ZNF384, ZFP36, NDP, CNNM1, IKZF2, MITF, TRAPPC12, OGFR, PNPO, OXR1, TRIM16, SSH3, PBX2, CNKSR1, SMARCC1, PARP11, NR2E1, RILPL1, DLX6, HOXA1, HNF4A, TESK1, SRA1, ZNF428, ZMYM3, LHX5, RHBDF1
Column: Table_2.xlsx-SchS_3-Unnamed_6
Caption: (For comprehensive list of protein array hits for all patients and controls, please see **Supplementary Table 2**)  Click here for additional data file

Genes (149): PAX8, NR6A1, KASH5, TFAP2E, EDC4, PAX6, LHX2, ELF1, NDP, DNMT3A, WIPF1, IKZF2, TTLL2, TIPARP, FOXK2, RARA, USF2, NRF1, HOXC8, NFATC2, PARP11, ETV4, RARG, PAX9, TADA2A, COL16A1, NR2E1, PBX4, TLK1, HDX, ZNF410, PRRX1, SPIN2A, LIG3, DMTF1, HOMEZ, PROP1, CREB3L4, LHX5, TFAP2B, DPF2, SKIL, VAX2, FOXP4, HHEX, IRX1, TENT5D, GRHL2, ARHGAP26, MACROH2A1, IRF9, TFAP2A, IRX3, BANP, RELL1, USF1, PPARG, ZNF35, MAX, DLX6, SSH3, C14orf93, GSX1, BARHL1, FSIP1, BARX1, OTX2, COL9A3, HNF4A, RXRG, EGFR, THRA, FBXO2, PKNOX1, TFAP4, DMRT3, SOX8, TUBGCP4, CREM, IKZF1, FEV, OLIG2, DHX36, ZIC3, ZBTB18, TMEM86A, RFX4, COL8A2, TIMELESS, MLX, MSANTD2, E2F8, PBX2, CARF, COL4A5, SLC37A1, SMAD4, ZNF384, KIFC3, CREB1, SOX9, PARP1, PPP1R16A, TFEB, COL4A3, PBX1, MAFK, MSANTD3, CPSF4, PIAS4, ZBTB35, CREB3L1, RBM12, GMEB1, PA2G4, TBX3, NR2F1, SIX5, POGK, SULT2B1, ATF7, SGF29, ATF2, DRGX, CCNB2, ATF1, NFATC3, VDR, SCAF4, HOXA1, RXRA, ACSS2, TBX15, ZCWPW1, USP2, HOXA7, ELK3, ZBED2, IRF6, THRB, TRIM21, MITF, ISL1, OPHN1, FOXN3, FAM168A, DPP10, OTX1, SLC38A10
Column: Table_2.xlsx-SchS_-1-Unnamed_6
Caption: (For comprehensive list of protein array hits for all patients and controls, please see **Supplementary Table 2**)  Click here for additional data file

Genes (109): GORASP2, FBXO42, HERC3, ETV7, OLIG2, MPRIP, ATF1, FOXP4, THRA, NABP1, PBX1, WIPF1, DHX36, NR2E1, CCNB2, MITF, NABP2, CARF, SOX8, HNRNPAB, HNF4A, DRC3, PBX2, HMBOX1, IKZF1, MSANTD2, THAP4, WTAP, MAX, LRATD1, FEV, MDP1, DPP10, TNFSF13B, SULT2B1, THYN1, GRHL2, ANKRD36B, FBXO2, EEF2K, DLX6, GMPPA, ARHGAP26, MAN1B1, ITPKC, SLC38A10, SGF29, USF2, FAM168A, KIFC3, TMEM86A, RELL1, USF1, PA2G4, C14orf93, MACROH2A1, ATF7, TIMELESS, SMAD4, UAP1, SCAF4, KIAA1586, TFAP2E, GALK2, CHKA, COG3, MEF2C, NOVA1, GCLC, MAFK, CPT1A, BCAR1, FOXK2, NDP, HSDL2, KCNRG, THRB, TFG, TLK1, COL4A5, RBM38, IRF6, RARA, TFAP4, PLEKHO2, PLOD2, ZCWPW1, CREM, NR6A1, EDC4, PDE9A, MAPKAPK5, ZNF384, FUBP1, IKZF2, MLX, ZMYM3, MAF1, ELK3, FRG1, UFD1, PARP11, SMOX, ZBTB18, ERP27, SF3B4, LHX5, PPARG, SSH3
Column: Table_2.xlsx-SchS_2-Unnamed_6
Caption: (For comprehensive list of protein array hits for all patients and controls, please see **Supplementary Table 2**)  Click here for additional data file

Genes (54): PRAP1, MUC15, STAT5A, RRAS2, PTP4A1, DCPS, CMTM7, SLC48A1, RGS4, GTF3C3, RHOD, ACP6, EDIL3, TMEM243, TMEM185B, RND2, RAC1, ORAI3, TLK1, ARMH4, LYSMD4, GSTM4, MALL, NDP, PMAIP1, PARP11, POTEE, FBXO2, SFT2D2, MAGEA1, PNMA1, DOK6, RHOG, TPD52L3, PRRG2, PUM1, MRAS, HAT1, AQP5, RND1, CLEC1A, RHOJ, PALM2AKAP2, CYSRT1, KRAS, DDIAS, ING3, PLP2, NINJ1, CDIPT, POTEB, PRKRA, MAL2, TSPAN4
Column: Table_2.xlsx-NLRP3-AID-Unnamed_6
Caption: (For comprehensive list of protein array hits for all patients and controls, please see **Supplementary Table 2**)  Click here for additional data file

Genes (86): KCNJ11, GCLM, ZFAND4, GPRC5B, MTF1, ARL4D, NTPCR, TAF9, KCTD7, ATF1, ENAH, NFIC, PRPSAP1, CNIH2, NDP, VGLL4, FERMT1, TTLL2, MRPL35, FGFBP3, KCNAB2, BCKDHB, OR8B3, ADH6, RABL6, MRPL1, ANKS3, TMPRSS12, MTPAP, CREM, MICOS13, STK33, TMEM186, COL4A5, ARHGEF4, DUSP19, SNX33, DPP10, PELO, SYTL3, TMEM160, GAPDHS, SH3BP1, EXOC3, BRINP1, TOLLIP, RGS18, NME4, PTX4, ZNF414, TNFSF13B, ADAMTS12, ATP1B1, ARHGEF7, DHX36, SIAH1, MACROD1, ZNF790, WDR47, WDR5B, TMEM184C, FBXO5, DHRS4, OR2M4, PSMC1, AP2B1, KLF4, ABCA8, CPOX, ST6GALNAC1, USP2, RAD51, TPMT, AGTR1, CAVIN4, PIWIL2, NXF2, CSNK1A1, SLC5A12, MISO1, ARHGEF2, SEC22B, CEP112, TTLL9, NDOR1, ABRAXAS2
Column: Table_2.xlsx-WM-1-Unnamed_6
Caption: (For comprehensive list of protein array hits for all patients and controls, please see **Supplementary Table 2**)  Click here for additional data file

Genes (90): PPARG, IKZF2, IRX3, BARX1, FEV, OTX2, SOX9, ZCWPW1, LHX9, NR2E1, PIAS4, ELK3, ZNF26, PAX6, NDUFAF1, DRGX, DMTF1, NR6A1, LHX5, RARA, SSH3, ZBTB18, PBX2, IRF6, USF1, KLF3, MITF, OTX1, CREM, TIMELESS, SPIN2A, RELL1, DEAF1, DLX6, HOXA1, TRIM21, NDP, RFX4, FBXO2, ATF1, TMEM86A, USF2, EDC4, HHEX, PAX8, VDR, THRA, RXRG, ETV4, GRHL2, MEOX1, DLX1, TUBGCP4, DPP10, THRB, ATF7, ZNF410, LHX2, PRRX1, ARHGAP26, EGFR, IRF4, ATP6V1C1, HOXA7, ISL1, ZIC3, MSANTD2, BARHL1, MLX, SCAF4, DLX5, CREB1, RBPJ, BANP, HNF4A, FAM168A, TFEB, C14orf93, RARG, FOXN3, IRF9, PBX1, PAX9, KIFC3, SOX8, TLK1, MAFK, ELF1, ZNF384, PNMA1
Column: Table_2.xlsx-WM-2-Unnamed_6
Caption: (For comprehensive list of protein array hits for all patients and controls, please see **Supplementary Table 2**)  Click here for additional data file

Paper: PMC7793813
